Paper: PMC10894366
Gene lists read by software from the paper's tables and supplementary files (Rummagene). Names were converted to human gene symbols, whatever the organism studied; row order is not kept.

Column: jtd-16-01-65.nxml-Table_2-Gene
Genes (20): PF4, TIMP2, IGF1, BTD, MADCAM1, AGT, PKM, LCAT, ABHD12B, TNXB, TPM4, MGP, ANTXR2, IGFALS, CD93, COL1A1, PZP, IGFBP3, APOA1, MMRN1

Column: jtd-16-01-65.nxml-Table_3-Biomarkers; jtd-16-01-65.nxml-Table_4-Biomarkers
Genes (6): ANG, APOA1, ABHD12B, IGFALS, LTBP1, MMP14

Column: jtd-16-01-65-supplementary.pdf-2-Unnamed_0
Genes (27): IGFALS, IGFBP3, CALU, PF4V1, APOB, CNDP1, APOA1, ABHD12B, APOC3, LTBP1, MADCAM1, CFHR5, PPBP, TF, ZNF831, CD93, CFHR4, TNXB, MMRN1, PKM, ANG, PCYOX1, PF4, MMP14, PZP, APP, CDH5

Column: jtd-16-01-65-supplementary.pdf-2-Unnamed_1
Genes (14): BTD, AGT, MGP, PCDH12, COL1A1, LGALS1, ITIH4, LCAT, ANTXR2, TREML1, TPM4, TIMP2, PON1, GP5
